Paper: PMC8747954
Gene lists read by software from the paper's tables and supplementary files (Rummagene). Names were converted to human gene symbols, whatever the organism studied; row order is not kept.

Column: pnfs-26-4-425.nxml--Group
Caption: A total of 48 male mice were divided into eight groups of 6 mice (**Table 1**)  Experimental groups of mice designed for pre-clinical evaluation of test substances on dermal protective activityG1G2G3G4G5G6G7G8
Genes (6): PRB3 BAG6 C6orf47 GPANK1 CLIC1 MSH5
